Source: Rummagene, which extracts columns of genes from supplementary tables. Genes are given as human symbols even where the study used another organism, and not in the table's order.

Genes (56): ACADVL, AKR1C4, ALAD, ANXA1, AR, ARHGAP5, ARSB, AZGP1, C5, C8A, CANT1, CCND1, CDK2, CLPP, CSDE1, CSNK1G1, DAAM1, DHRS1, DNMT1, FES, FOXM1, GTF2E1, HBEGF, HDAC6, HDAC7, INSR, IQUB, ITPKC, KDR, KPNB1, LSS, LTF, MAGEA4, MAOA, MAP3K3, MMP2, MSN, MUC1, NME4, NOS2, NR1I3, NR3C2, NUDT5, RARB, REPS2, RHOC, SATB2, SMG7, SOD2, TAF4, TARDBP, TLR1, USH1C, VAV2, YARS1, ZEB2
Column: mmc1.docx-0-Symbol
Caption: angiogenesis, and regulation of cell migration involved in sprouting angiogenesis. The results of the **Supplementary Table 2**  Supplementary data 1

Paper: PMC7938157
